Source: Rummagene, which extracts columns of genes from supplementary tables. Genes are given as human symbols even where the study used another organism, and not in the table's order.

Genes (1104): ABCC2 ABCC3 ABHD17C ABHD3 ABHD5 ABTB2 ACAP2 ACSS1 ACTN4 ACY3 ADAM11 ADAMTS17 ADAP1 ADARB2 ADCY3 ADCY9 ADGRA2 ADGRF4 ADGRG7 ADORA2B AEN AFF1 AFG3L2 AGBL1 AGR2 AGRN AHCYL1 AHDC1 AHNAK2 AHRR AIG1 AKR1C4 AMBRA1 AMOTL2 AMZ1 ANKH ANKRD10 ANKRD11 ANKRD13B ANKRD22 ANKRD29 ANKRD40CL ANKRD46 ANKRD55 ANKRD9 ANKS1A ANO3 ANO4 ANO9 ANXA4 AOAH AOPEP AP1S1 AP2A2 APOBEC1 APOBEC3B APOLD1 AQP1 AQP11 ARAP1 AREG ARF4 ARHGAP19 ARHGAP32 ARHGEF10 ARHGEF10L ARHGEF12 ARHGEF16 ARHGEF17 ARID2 ARID3B ARID5B ARL15 ARL8B ARMC9 ARNT2 ARPC1B ARRDC2 ARSB ARSJ ASAP1 ASPG ATF3 ATG14 ATG9B ATM ATP10A ATP11B ATP2C2 ATP6V0C ATP8B1 ATP9A ATXN2 AVL9 B3GALT4 B3GAT3 B3GNT3 BAIAP2L2 BAMBI BCL10 BCL2L2 BCL3 BCL7B BCL9 BFSP2 BHLHE40 BIK BIN2 BLOC1S1 BMS1 BRD1 BRD3 BTBD3 BTBD7 BTG2 BTN3A2 C12orf43 C1orf21 C2orf81 C3orf52 C6orf132 C6orf47 C8orf34 CABCOCO1 CABIN1 CACHD1 CALHM3 CALM2 CAMSAP2 CAPG CAPN1 CAPN15 CAPZB CASC3 CAVIN1 CCDC102A CCDC12 CCDC186 CCDC28B CCDC57 CCDC88C CCDC9B CCL27 CCN1 CCNL1 CD248 CD36 CD9 CDA CDC37 CDC42BPG CDC42EP1 CDC42EP2 CDC42EP4 CDC42EP5 CDC73 CDH3 CDHR2 CDHR4 CDK19 CDKAL1 CDX1 CDYL2 CELA3B CELF1 CENPT CERK CERS6 CFAP251 CFAP45 CFDP1 CGN CHCHD6 CHCT1 CHD4 CHD7 CHDH CHI3L1 CHRNA2 CHST6 CIB3 CIT CLDN1 CLDN4 CLIC6 CLINT1 CLMP CLRN3 CMC1 CMIP CNFN CNOT12 CNOT6L COBL COG3 COL28A1 COL7A1 COMMD1 COPZ1 COQ8A CORO7 COTL1 COX10 CP CPN2 CPNE5 CPNE9 CRACD CRBN CREB3L2 CREG2 CRIM1 CROCC CSF1R CSF2 CSMD1 CSNK1G1 CSRNP1 CTDSPL2 CTNND2 CTSC CUBN CUEDC1 CXCL3 CYB5R2 CYP2S1 CYSTM1 DAB2IP DAPP1 DCUN1D1 DCUN1D3 DDB2 DDIT4 DDX23 DDX5 DDX60L DEDD2 DENND2D DGAT2 DHRS3 DIAPH3 DIP2C DIS3L2 DNAAF5 DNAJB1 DNAJC15 DNAJC5G DOCK5 DOK2 DOT1L DPP4 DRC7 DUS1L DUSP28 DUSP5 DYNC2I2 E2F2 EDAR EDN2 EEFSEC EEPD1 EFCAB12 EFHD2 EFNA2 EFR3B EGFL8 EHBP1L1 EHD1 EHD2 EHD4 EHF EIF4EBP1 EIPR1 ELL ELOA ELOVL1 EML2 EMP1 EMP3 EMX1 ENTREP2 EPAS1 EPC1 EPS8 EPS8L2 ERC2 ERI3 ERICH1 ERN1 ESAM ESPN ESRRA ESYT2 ETS1 ETS2 ETV5 ETV6 EVPL EVPLL EXOC2 EXOC6B EXT1 EXTL3 F11R FADS3 FAM107B FAM171A1 FAM177B FAM20B FAM20C FAM234A FAM53A FAM53B FANCC FARP2 FARS2 FBRSL1 FBXL14 FBXL18 FBXL22 FBXL8 FCSK FER1L6 FERMT1 FHAD1 FHIP1A FHL2 FHOD1 FIG4 FIS1 FIZ1 FLOT1 FLRT2 FMNL2 FNDC3A FNDC7 FNIP2 FOSL2 FOXK2 FOXL1 FOXN3 FOXP1 FRMD4B FUBP3 FURIN GABRR2 GADD45A GAL3ST4 GALNT10 GALNT18 GALNT2 GALNT6 GALNT7 GALNT8 GANC GARNL3 GATA5 GATAD2B GCN1 GCNT3 GDF10 GDF11 GDF15 GDPD5 GIGYF1 GJB2 GLIPR1L2 GMDS GMEB2 GNA15 GNAI1 GNAI2 GNB1 GNG12 GNL1 GOLGA7B GPHA2 GPR20 GPR37 GPR55 GPRC5C GPRIN3 GPT GPX2 GRAMD1B GRAMD4 GRID1 GRIK4 GRIN3B GRK5 GSS GTF3A GULP1 H1-6 HABP2 HAPSTR1 HCN2 HDAC1 HDAC4 HECW2 HEG1 HEXB HIP1R HIVEP2 HK2 HLCS HMCN1 HOXA4 HSD17B12 HSD17B2 HSD17B8 HSH2D HTR1E HTT IER3 IFNGR1 IFRD1 IFT140 IGF1R IGF2BP3 IGFBP4 IGSF9B IKZF4 IL17C IL17D IL18 IL1B IL22RA1 INPP5A IRAK2 IRF1 IRF2 IRF3 ITCH ITGA2 ITGA9 ITGAE ITGAX ITGB5 ITGB8 ITLN1 ITPR2 ITPR3 ITPRIP JADE2 JAG1 JARID2 JAZF1 JOSD1 KALRN KAT6B KATNIP KCNC3 KCNE3 KCNK5 KCNN4 KCNV2 KCP KCTD10 KCTD9 KDM4B KIAA0513 KIF13B KIF21B KIF26A KIF26B KIF3B KISS1 KLF16 KLHDC4 KLHDC7A KLHL25 KLHL35 KLK1 KRT19 KRT23 KRT7 KRT8 KRTAP4-7 KRTAP4-9 KSR1 LAD1 LAMA5 LAMB1 LAMP1 LAMTOR4 LAMTOR5 LAPTM4B LARGE2 LASP1 LBX2 LCN2 LDLRAD1 LDLRAD2 LDLRAD3 LDLRAP1 LEFTY1 LEKR1 LETM1 LGALS1 LGALS4 LIMD1 LIPH LMCD1 LMF1 LMNTD2 LMO2 LMO7 LONP1 LONRF1 LONRF2 LPIN1 LRIG1 LRP1 LRP11 LRP5 LRPAP1 LRRC42 LRRC59 LRRK1 LSM4 LY6G5C LY6G6C LY9 LYPD6 LYPLA2 LYZ MACF1 MACROD1 MAFK MAJIN MALL MAML1 MAML2 MAML3 MAN1A1 MAP1LC3A MAP1LC3B2 MAP2 MAP2K3 MAP3K10 MAP3K14 MAP3K6 MAP3K8 MAP4K3 MAP7 MAPK12 MAPRE3 MARF1 MARK4 MCF2L2 MECOM MED1 MED16 MED20 MED29 MFAP4 MFHAS1 MGAT4C MGMT MICALL2 MIGA1 MLXIP MMP20 MMP7 MMS19 MOB3B MPPE1 MRPL14 MRPL23 MRPS14 MRPS30 MSANTD3 MSS51 MTA1 MTHFD1L MTSS1 MUC13 MUC20 MUCL3 MX2 MYC MYEOV MYH9 MYL5 MYO10 MYO1E MYO7B MYOM2 MYOM3 MYORG MYT1L NAA25 NAPA NCK1 NCOA2 NDUFC2 NEK9 NELFA NEURL1 NEURL1B NFE2L3 NFKBIA NFKBID NFYB NGEF NIBAN1 NMNAT3 NOP16 NOP58 NOTCH1 NOVA2 NPFFR1 NPHP4 NPLOC4 NR1D1 NR1H3 NR1H4 NR2F6 NR4A2 NSF NSMCE2 NT5DC3 NTN1 NUCLEOLIN NXN OAF OBP2B OBSCN ODAD1 ODAD4 OGFR OLFM4 OPN3 OR10G8 OR51E1 OR51S1 OR56A4 OR9Q2 OVOL1 P2RX4 PAGR1 PALS1 PAQR8 PARP12 PARP4 PARVA PATL1 PBK PBX1 PCDH1 PCDH7 PCED1B PCF11 PCMTD1 PCNX2 PCSK2 PDGFRB PDGFRL PEAR1 PELI1 PERP PEX6 PFDN1 PFN1 PGF PGS1 PHLDA2 PI16 PIEZO1 PIGL PIGZ PIK3C2B PIK3CA PIK3CD PIK3R1 PIM1 PIM3 PINX1 PIP4K2A PITHD1 PITPNA PKDCC PLA2G2E PLA2G4A PLCD3 PLEKHA2 PLEKHG3 PLXNB2 PNKD PNPLA2 POFUT4 POLK POLRMT PPARGC1A PPFIBP2 PPIL4 PPM1J PPP1R1C PPP1R3E PPP3R1 PPTC7 PRAG1 PRDM11 PRDX6 PRELID3B PRKCZ PRR12 PRR15L PRR7 PRSS12 PRSS22 PSCA PSD3 PSORS1C1 PTAR1 PTGDR2 PTGIS PTK6 PTOV1 PTPN14 PTPN6 PTPRG PUM3 PXDC1 PXT1 PYGO1 QTGAL R3HDM4 RAB11FIP2 RAB11FIP3 RAB11FIP4 RAB26 RAB27B RAB30 RAB40C RAD18 RAD51B RAI1 RALA RALGAPA2 RALGDS RAMP1 RAPGEF1 RAPGEF5 RAPGEFL1 RARA RASA3 RASL11A RBBP8NL RCN1 REXO1 RFC3 RFX1 RGMB RGS6 RHOD RHOF RILP RIN2 RIOK3 RNASE6 RND1 RNF144A RNF186 RNF220 RNF43 RNGTT ROR2 RORA RPA1 RPF2 RPL10A RPL22L1 RPL23 RPL29 RPS13 RPS15 RPS18 RPS3 RPS6 RPS6KA2 RRM2 RRP7A RSPH3 RXFP4 S100A10 S100A11 S100A2 S100A6 S1PR4 SACK1B SACK1H SAP30BP SCD SCN4A SCNN1A SCOC SCT SDE2 SDK1 SDK2 SEC14L2 SEL1L3 SEMA4B SEMA6A SEMA6B SEPHS2 SERGEF SERINC5 SERP2 SERPINB1 SERTAD1 SESN1 SFN SGK2 SGK3 SGMS1 SH2D4A SH2D7 SH3BGRL2 SH3BP1 SH3BP2 SH3BP4 SH3PXD2A SH3PXD2B SH3RF1 SH3RF2 SH3TC1 SH3TC2 SHANK2 SHB SHC4 SHCBP1L SHROOM3 SIAH2 SIK1 SIK3 SIPA1L1 SKI SKIDA1 SLAMF6 SLC12A7 SLC16A8 SLC19A1 SLC22A2 SLC22A4 SLC25A22 SLC25A33 SLC25A47 SLC27A4 SLC2A1 SLC2A7 SLC2A9 SLC35F2 SLC37A1 SLC41A1 SLC43A1 SLC43A2 SLC45A1 SLC45A3 SLC49A3 SLC4A11 SLC52A3 SLC5A1 SLC6A7 SLC7A5 SLC9A9 SLIT1 SLX4IP SLX9 SMCHD1 SMIM3 SMYD1 SNAI1 SNAP47 SND1 SNN SNX25 SNX29 SOD1 SOD3 SORBS3 SORL1 SPAG17 SPEG SPIDR SPIRE2 SPMIP2 SPMIP3 SPNS3 SPOCD1 SPRED2 SPRY2 SPSB1 SPTBN2 SPTLC2 SRC SRGAP1 SRI SRL SRSF3 SSH2 SSH3 SSUH2 ST14 STAMBPL1 STARD13 STIM1 STK10 STK11 STK24 STK39 STK40 STN1 STOML1 STT3B STX3 SUFU SULT1C4 SULT2B1 SUSD1 SVIL SYNJ2 SYNPR SYT12 SYT8 SYTL1 SYTL3 TAB2 TAF1D TAGLN2 TANC2 TANGO6 TAOK3 TASP1 TBC1D1 TBC1D16 TBC1D4 TBC1D9 TBCD TBL1XR1 TBPL1 TBX2 TCEA3 TCF7 TEAD1 TEAD3 TECPR1 TEF TEN1 TENM4 TENT5A TFF2 TFF3 THOP1 THSD4 TINAGL1 TK2 TLCD5 TLN2 TLR6 TM4SF1 TM4SF19 TM4SF5 TM9SF3 TMC1 TMCO4 TMED10 TMEM127 TMEM154 TMEM156 TMEM184A TMEM234 TMEM248 TMEM45B TMEM62 TMEM63A TMEM87A TMEM9 TMEM94 TMT1A TMTC2 TNFAIP8 TNFRSF10A TNFRSF10D TNFRSF11A TNFRSF1A TNFRSF1B TNFRSF21 TNFSF10 TNFSF15 TNFSF4 TNNC1 TNRC18 TNRC6A TNS1 TNS3 TNS4 TOP1MT TOPAZ1 TOR4A TP53INP2 TPM4 TPP2 TRABD TRAF4 TRAF7 TRANK1 TRAPPC12 TRIB1 TRIM15 TRIM25 TRIM27 TRIM29 TRIM35 TRIM38 TRIM40 TRIM47 TRIM50 TRIM71 TRIM8 TRMT11 TRPM4 TRRAP TSG101 TSHZ2 TSPAN18 TSPAN5 TTC12 TTC19 TTC33 TTC39A TTC7A TTLL10 TTLL8 TUBA1B TUBA1C TXNDC11 UBE2G1 UBE3A UBE3D UNC119B UNC13D UNC5B UNC5CL USP10 USP15 USP19 USP40 UST UTP25 UXS1 VAMP5 VARS1 VASP VILL VOPP1 VPS36 VPS37B VRTN VSIG2 VTCN1 VTI1A VWA7 WASF2 WDR43 WFDC3 WIPI1 WNK4 WNT1 WNT7A WNT9A WSB2 XPO6 XRCC5 XXYLT1 YBX1 YIPF4 YOD1 YPEL2 YPEL4 YTHDC2 ZBTB34 ZBTB38 ZBTB7A ZBTB7B ZC3H12A ZC3H12D ZC3H3 ZC3H4 ZCCHC14 ZFPM1 ZFYVE21 ZFYVE28 ZMIZ1 ZNF267 ZNF358 ZNF589 ZNF592 ZNF608 ZNF609 ZNF710 ZNF786
Column: gutjnl-2017-314817supp005.xls-FPGoFpGp___TIpFpGp_dmps001_over-Unnamed_11

Paper: PMC6839835
